Source: Rummagene, which extracts columns of genes from supplementary tables. Genes are given as human symbols even where the study used another organism, and not in the table's order.

Genes (6): CDK2AP1, HOXC4, PRKAG2, PCDHB16, FAS, PDGFRL
Column: sj-pdf-1-dos-10.1177_15593258241297871.pdf-0-Genes; sj-pdf-1-dos-10.1177_15593258241297871.pdf-2-Genes

Paper: PMC11583490
